Source: Rummagene, which extracts columns of genes from supplementary tables. Genes are given as human symbols even where the study used another organism, and not in the table's order.

Genes (1958): ABCA5, ABCB9, ABCC11, ABCD4, ABHD10, ABHD12, ABTB3, ACADM, ACAT1, ACCS, ACHE, ACKR3, ACMSD, ACOT2, ACOX2, ACP6, ACSF3, ACSM1, ACSM5, ACTG1, ACTL10, ACTR3C, ACTR5, ACTR8, ADAM15, ADAM17, ADAR, ADARB2, ADAT1, ADAT2, ADCY10, ADCYAP1R1, ADGRA1, ADGRL2, ADGRV1, ADH5, ADHFE1, AFG2B, AFP, AGA, AGAP4, AGAP6, AGAP9, AGBL3, AGMAT, AGMO, AGPAT1, AGRN, AHI1, AIMP1, AKAIN1, AKAP3, AKR1B15, AKR1E2, AKR7A3, ALDH16A1, ALDH18A1, ALDH1A3, ALDH5A1, ALKBH8, ALLC, AMDHD1, AMIGO1, AMIGO3, AMZ2, ANAPC13, ANAPC4, ANGEL2, ANGPTL3, ANKLE2, ANKRD2, ANKRD22, ANKRD44, ANKRD6, ANKRD65, ANO5, ANO6, ANPEP, ANXA10, ANXA13, ANXA5, AOAH, AOC1, AP1M1, AP1S1, AP2A1, AP3M2, AP3S2, APBB1IP, APIP, APOBEC3G, APOL4, APOL5, APRT, APTX, AQP8, ARFIP1, ARHGAP10, ARHGAP24, ARHGEF1, ARHGEF19, ARHGEF28, ARHGEF35, ARHGEF37, ARL14EP, ARL16, ARL17A, ARL4A, ARL6IP5, ARMC9, ARPC5, ARPIN-AP3S2, ARPP21, ARSA, ARSB, ASAH2B, ASAP1, ASAP3, ASB4, ASCC3, ASNS, ATAD3C, ATF6B, ATG10, ATG14, ATOH7, ATP11A, ATP23, ATP2C2, ATP5IF1, ATP5MC2, ATP6V0B, ATP6V0E2, ATP6V1C1, ATP6V1D, ATP6V1G2, ATP7B, ATXN7L2, ATXN7L3B, B3GALT4, BAK1, BBS2, BCAS1, BCHE, BCO2, BCR, BDH1, BDH2, BHMT, BKGD, BLOC1S2, BLTP3A, BMF, BMPR2, BNIP1, BORCS7, BPHL, BRCA1, BRD3OS, BRI3, BRK1, BRSK1, BTN2A2, BTN3A2, BTNL3, BTNL8, C11orf86, C12orf43, C12orf76, C14orf119, C15orf40, C17orf100, C19orf47, C1GALT1, C1QL3, C1QTNF4, C1QTNF6, C1RL, C1orf115, C1orf174, C1orf21, C1orf216, C2CD2, C2CD4A, C2CD4C, C4A, C4B, C4orf33, C6orf141, C6orf89, C8B, C8G, C9orf152, C9orf43, CA5A, CAB39L, CACUL1, CALD1, CALHM6, CAMK2B, CAMSAP1, CAPZB, CARS2, CASD1, CASP7, CASP9, CAST, CATSPERB, CBLN1, CBR1, CBS, CCDC107, CCDC122, CCDC125, CCDC134, CCDC138, CCDC149, CCDC15, CCDC163, CCDC170, CCDC25, CCDC32, CCDC38, CCDC40, CCDC78, CCDC88C, CCHCR1, CCL15, CCNDBP1, CD151, CD164L2, CD200R1, CD22, CD276, CD2AP, CD2BP2, CD300C, CD302, CD44, CD46, CD52, CDC14A, CDC14B, CDC16, CDC50A, CDH23, CDHR3, CDHR5, CDIP1, CDK10, CDK2AP1, CDK2AP2, CDK7, CDYL2, CEACAM19, CEACAM21, CELSR2, CENPP, CENPQ, CENPU, CEP104, CEP192, CEP57, CEP63, CEP85L, CEPT1, CERS5, CES5A, CFAP410, CFAP46, CFAP70, CFAP74, CFAP91, CFAP97, CFH, CFHR1, CFHR2, CFHR3, CFHR4, CFLAR, CGGBP1, CGREF1, CHAF1A, CHCHD2, CHEK2, CHI3L1, CHL1, CHMP2B, CHMP4C, CHRAC1, CHRM3, CHRNA4, CHST15, CHST2, CHURC1, CIAO1, CIB1, CIB2, CIMIP2A, CINP, CISD1, CKAP2, CKB, CKS2, CLBA1, CLDN14, CLDN16, CLEC12A, CLEC16A, CLEC18A, CLGN, CLIC1, CMPK1, CMTM7, CMTR2, CNGA1, CNIH4, CNKSR1, CNNM1, CNTLN, COA6, COG6, COL23A1, COL26A1, COL5A3, COL6A1, COL9A3, COLEC11, COMMD10, COMMD9, COPG2, COQ3, COQ5, COQ8A, COQ8B, CORO1C, COX10, COX11, COX16, COX6A2, COX7A2L, CPB2, CPLX1, CPNE1, CPSF1, CPXM2, CRIP3, CRIPT, CRK, CROCC, CROT, CRYAA, CRYBB2, CRYBB3, CRYZ, CSE1L, CSNK1G3, CSTB, CTBS, CTDNEP1, CTDP1, CTDSP1, CTNNAL1, CTNS, CTSC, CTSD, CTSH, CTSS, CTSW, CUEDC1, CWC15, CWF19L1, CWH43, CYB561D2, CYB5D2, CYB5R2, CYGB, CYP21A2, CYP2C18, CYP2D6, CYP2D7, CYP3A5, CYP4A22, CYP4F12, CYP4F2, CYP4F3, CYP4V2, D2HGDH, DACT2, DAD1, DAP, DAXX, DBF4B, DBH, DCAF6, DCDC1, DCTN5, DDAH1, DDAH2, DDHD2, DDIAS, DDR1, DDT, DDTL, DDX11, DDX31, DDX42, DDX51, DDX55, DDX59, DDX60L, DECR2, DELE1, DEMA1, DENND2D, DEPTOR, DERA, DFFA, DFFB, DGKE, DHFR2, DHRS1, DHRS2, DHRS4, DHRS4L2, DHRS7, DHX58, DIP2B, DIS3L, DISP2, DLG5, DMAC2, DMPK, DMTN, DNA2, DNAAF3, DNAAF5, DNAH11, DNAH6, DNAJB12, DNAJC15, DNAJC18, DNAJC21, DNAJC22, DNAJC25, DNAJC25-GNG10, DNAL1, DNM1, DNPH1, DNTTIP1, DOCK8, DOK7, DOP1A, DOP1B, DPP3, DPP8, DPY19L2, DPYS, DPYSL4, DR1, DRAM2, DRC8, DRICH1, DSCC1, DSE, DSG1, DSG2, DTWD2, DUS3L, DUSP14, DUSP3, DXO, DYDC2, DYNC2I1, DYNLT1, EARS2, EBF4, EBPL, ECHDC3, ECM2, ECRG4, EDEM3, EEF1AKMT2, EEF1AKMT3, EFCAB12, EFCAB13, EFHB, EFHD1, EGLN3, EIF2AK1, EIF2AK4, EIF3C, EIF3CL, EIF4E2, EIF5A, ELAC2, ELMO1, ELMOD1, ELOB, ELOC, ELOVL2, ELP5, EMC1, EMC4, EMC9, ENAH, ENGASE, ENOSF1, ENPP7, ENSA, ENTPD5, EPB41L1, EPCAM, EPHA2, EPHB6, EPHX2, EPS8L2, EPSTI1, ERAP1, ERAP2, ERO1B, ERP27, ERV3-1, ESCO2, ESPL1, ETAA1, ETFRF1, ETHE1, ETNK1, ETV7, EVC, EVC2, EVI5, EXO5, EXOC2, EXOC3, EXOC3L4, EXOC4, EXOC5, EXOSC6, EZR, F11R, F12, F2RL1, F5, F7, FADS3, FADS6, FAHD1, FAM120B, FAM131C, FAM135A, FAM149B1, FAM161B, FAM162B, FAM163B, FAM170A, FAM171A1, FAM184A, FAM228A, FAM228B, FAM229B, FAM47E, FAM53A, FAM76B, FAM86B1, FANCA, FANCG, FBLL1, FBN2, FBXL4, FBXO27, FCGBP, FCHO2, FCN3, FCRLB, FH, FHIP2A, FHL2, FIBP, FIGN, FIGNL1, FIRRM, FIS1, FITM1, FKBP11, FKRP, FLCN, FLOT1, FLVCR1, FLYWCH1, FMO1, FMO2, FMO3, FMO4, FMO5, FN3KRP, FOLR3, FOXN2, FOXO6, FOXRED1, FOXRED2, FPGT, FPR2, FSCN2, FSTL5, FTCDNL1, FTSJ3, FUCA1, FYCO1, GAA, GAB2, GABRR2, GAL3ST2, GALC, GALK1, GALNT15, GALP, GALR3, GAS2, GAS6, GASK1A, GATC, GATD3, GBA3, GBF1, GBP3, GCC1, GCDH, GCSH, GDF7, GEN1, GFOD1, GGTA1, GHITM, GIMAP2, GIMAP8, GLDC, GLIPR1L2, GLMP, GLT1D1, GMDS, GMPPB, GNA14, GNAL, GNG10, GNMT, GNPDA2, GNPNAT1, GOLGA6L4, GOLGA6L9, GOLGA8A, GOSR2, GOT2, GPATCH1, GPHN, GPIHBP1, GPR108, GPR180, GPR37, GPR88, GPX4, GPX7, GRAMD1A, GRAMD4, GREM1, GRHL1, GRTP1, GSAP, GSDMA, GSDMD, GSKIP, GSTA1, GSTA2, GSTA4, GSTM3, GSTM5, GSTO2, GSTT1, GSTT2, GSTT2B, GSTZ1, GTF2A2, GTF2F1, GTF2H1, GTF2H5, GUCA1B, GUF1, GXYLT1, GYS2, H2AJ, H3-3A, H4C8, HAMP, HAO2, HAUS1, HAUS4, HAUS6, HBS1L, HCST, HDDC2, HDGFL2, HDHD2, HDHD3, HEATR5A, HEBP1, HERC1, HERPUD2, HEXD, HFE, HFM1, HHAT, HIBCH, HIF1A, HIF3A, HIGD1A, HIGD2A, HIKESHI, HIVEP3, HKDC1, HLA-A, HLA-C, HLA-DMA, HLA-DOB, HLA-DQA1, HLA-DQA2, HLA-DQB1, HLA-DQB2, HLA-DRB1, HLA-DRB5, HLA-E, HLA-F, HLTF, HMBS, HMGN1, HNMT, HOXB2, HPR, HPS1, HSBP1, HSD17B12, HSD3B1, HSD3B7, HSF2BP, HSPA2, HTRA3, HUNK, HUS1, HYAL3, IBTK, ICA1, ICAM3, IDH2, IFI27, IFI27L1, IFIT5, IFITM1, IFRD1, IFT122, IFT46, IFT74, IGFLR1, IGHMBP2, IGSF23, IKBIP, IL17RB, IL1R2, IL1RAP, IL20RB, IL27, IL2RA, IL4R, ILDR2, IMP4, IMPA1, INF2, INPP1, INSIG2, INTS11, INVS, IQCB1, IQGAP1, IQSEC3, IRAK1BP1, IRF5, IRF8, ITGA1, ITGAD, ITGB1, ITGB1BP1, ITGB3BP, ITGB6, ITGB7, ITIH3, ITPA, ITPKC, IVNS1ABP, JAZF1, JOSD1, KALRN, KANSL2, KANSL3, KAT8, KCNB1, KCNC2, KCNG1, KCNJ16, KCNK1, KCNMA1, KCNS3, KIAA0753, KIAA1143, KIAA1549, KIF12, KIF16B, KIF17, KIF1B, KIF6, KLB, KLC2, KLHDC4, KLHDC7A, KLHL18, KLRG1, KNDC1, KNOP1, KNSTRN, KPNB1, KRABD1, KRABD2, KREMEN1, KRI1, KRR1, L3MBTL3, LACC1, LACTB2, LAMA5, LAMB1, LAPTM4B, LARS1, LARS2, LASP1, LCLAT1, LDAH, LDHC, LEFTY1, LEKR1, LGALS9C, LIAT1, LIG3, LILRA3, LIPA, LIPC, LIPT1, LITAF, LMBR1, LMF1, LMNTD2, LNP1, LNPEP, LONP1, LONP2, LPA, LPIN1, LRATD1, LRGUK, LRMDA, LRP1B, LRP4, LRRC23, LRRC28, LRRC37A, LRRC37A2, LRRC39, LRRC46, LRRC55, LRRC61, LRRIQ3, LRRK2, LSG1, LTB4R, LTBP1, LTBP3, LURAP1, LY75, LY86, LYNX1, LYRM4, LYRM9, LYSMD4, LYZ, M6PR, MAB21L4, MAEL, MAG, MAK16, MALL, MALSU1, MAN1B1, MAN2B2, MAN2C1, MANBAL, MANEA, MAP3K10, MAPDA, MAPK9, MAPKAPK3, MAPRE2, MASP2, MASTL, MB21D2, MBD4, MBL2, MBOAT1, MBOAT7, MCCC1, MCCC2, MCF2L, MCFD2, MCM8, MCM9, MDGA1, MDN1, MEAK7, MECR, MED19, MED20, MED21, MED24, MED28, MEGF10, MEI1, MERTK, MEST, METTL18, METTL25, METTL27, METTL2B, MFAP5, MFF, MFSD6, MGME1, MGMT, MGST3, MICA, MICAL2, MICB, MIEN1, MIF, MIMS1, MINDY4, MKKS, MKNK2, MKRN2, MLH3, MLIP, MLKL, MMAA, MMEL1, MMP17, MMP24OS, MMP27, MMRN1, MOB3C, MOGAT2, MOGS, MON1B, MORN1, MORN4, MPC2, MPG, MPHOSPH6, MPND, MPP7, MPPED2, MPST, MPZL3, MRE11, MRI1, MRM1, MROH2B, MRPL14, MRPL18, MRPL19, MRPL21, MRPL34, MRPL35, MRPL36, MRPL39, MRPL42, MRPL44, MRPL48, MRPL52, MRPL54, MRPS10, MRPS18C, MRPS26, MRPS33, MRPS34, MRPS7, MS4A14, MSH3, MTERF4, MTFP1, MTFR1L, MTG2, MTHFSD, MTLN, MTMR3, MTMR6, MTMR9, MTO1, MTUS2, MUC20, MUC3A, MXRA7, MYCBP2, MYL6B, MYO19, MYOM2, MYRF, MYRFL, MZT2A, NAA60, NAAA, NADSYN1, NAGPA, NAPB, NAPG, NAPRT, NARF, NARS1, NAXE, NBPF3, NCBP2AS2, NCKIPSD, NCMAP, NCOA6, NDFIP1, NDNF, NDUFA10, NDUFA3, NDUFA6, NDUFA9, NDUFAF8, NDUFS5, NDUFV3, NEB, NECTIN2, NEIL2, NEK10, NEK3, NELFB, NELFCD, NEURL4, NF1, NFE2L3, NFKBIB, NFRKB, NID2, NINJ1, NINJ2, NINL, NIPAL1, NIPAL3, NIPSNAP1, NIPSNAP2, NLGN2, NMB, NME4, NME6, NME7, NMI, NMNAT3, NMRAL1, NMRK1, NMT1, NNT, NOD2, NOL6, NOM1, NOP14, NOP56, NOTCH2, NOXA1, NPBWR1, NPEPL1, NPHP3, NPHP4, NPR2, NPRL3, NPTXR, NQO2, NRBF2, NRG1, NRXN2, NSA2, NSUN2, NSUN4, NT5C3A, NT5C3B, NT5DC3, NT5E, NTAQ1, NTN1, NTPCR, NUBPL, NUCB1, NUCB2, NUDT13, NUDT18, NUDT19, NUDT2, NUDT7, NUDT8, NUGGC, NUP43, NUP50, NUP85, NUP88, NUP98, NXN, NXT1, NYNRIN, OAF, OCEL1, OGFOD3, OMA1, OMG, OPA1, OR2A7, OR2I1, OR7D2, ORC1, ORMDL1, OSGEP, OSGIN2, OSMR, OTUD1, OVGP1, OXER1, P2RX2, P2RX3, P2RY12, PAAF1, PABPC4, PACRGL, PACSIN2, PADI1, PADI2, PALM3, PANX2, PAQR5, PAQR6, PAQR9, PARD6G, PARP11, PARP4, PARVB, PATZ1, PAX8, PBLD, PCCA, PCDH7, PCDHAC1, PCGF3, PCMTD2, PCOLCE2, PDCD1LG2, PDCD5, PDCD6IP, PDE4D, PDE8B, PDHB, PDPK1, PDS5A, PDSS1, PDSS2, PDZD8, PECR, PEMT, PERP, PEX14, PEX5, PEX6, PEX7, PFAS, PFDN1, PFKM, PFKP, PGAP3, PGAP6, PGD, PGGHG, PHF11, PHOSPHO2, PHPT1, PHYHD1, PIGB, PIGN, PIGZ, PIK3C2A, PIK3C2G, PIK3R4, PIK3R5, PILRA, PILRB, PINK1, PITPNC1, PKD1L3, PKDCC, PKN3, PLA2G2A, PLA2G4C, PLA2G5, PLBD2, PLCD4, PLEKHA6, PLEKHA8, PLEKHH1, PLEKHM1, PLEKHO2, PLGLB1, PLGLB2, PLGRKT, PLLP, PLPP1, PLPP6, PLSCR4, PLTP, PM20D1, PMPCA, PNKD, PNMA2, PNMA8A, PNP, PNPLA7, PNPT1, POFUT3, POGLUT1, POLA2, POLE2, POLI, POLR1A, POLR1B, POLR1E, POLR1H, POLR2D, POLR2E, POLR2J, POLRMT, POMC, POMGNT2, POMZP3, PON1, PON2, POPDC2, POU2F3, POU5F1, PPA1, PPA2, PPCDC, PPDPF, PPFIA1, PPFIA2, PPIE, PPIF, PPIL1, PPIL3, PPM1E, PPM1M, PPP1CB, PPP1R18, PPP2R3C, PPP4R2, PRCP, PRELID1, PRELP, PRG2, PRICKLE2, PRKAA2, PRKAB1, PRKAB2, PRKAR1B, PRKCB, PRKD2, PRMT6, PRMT7, PROC, PROCR, PROZ, PRPF4, PRR12, PRR14L, PRR15, PRRG2, PRRT1, PRSS12, PRSS35, PRSS53, PRUNE2, PRXL2A, PSD3, PSD4, PSEN2, PSMB3, PSMB9, PSMC3, PSMD5, PSMG1, PSMG4, PSORS1C1, PSRC1, PTCH1, PTGR2, PTGR3, PTPN12, PTPN3, PTPRF, PTS, PTTG1IP, PXK, PYGL, PYM1, PYROXD1, PYROXD2, PZP, QPCTL, QPRT, QRSL1, QSOX1, RAB1B, RAB27A, RAB29, RAB2A, RAB38, RAB3C, RAB3IP, RAD52, RAI1, RALGAPA1, RALGPS2, RAMP3, RANBP17, RANBP2, RAPGEF3, RAPGEF5, RARRES2, RASA3, RASSF3, RBFA, RBL2, RBM6, RBPMS2, RCAN1, RCAN3, RCBTB1, RCCD1, RCN1, RDH13, REXO4, RFTN1, RGL3, RGPD8, RGS19, RGS7, RHBG, RHCE, RHD, RHOF, RHPN1, RIC3, RIMBP2, RIMKLB, RITA1, RMI2, RMND1, RNASEH2B, RNF157, RNF166, RNF40, RNF5, RNPEP, RORA, RPAP1, RPGRIP1, RPL12, RPL36AL, RPL8, RPL9, RPP14, RPS14, RPS23, RPS26, RPS27L, RPS6KA1, RPS6KB2, RRN3, RRP15, RTCB, RTL6, RTN4, RTRAF, RWDD2B, RYK, S100A10, S100A13, S100P, S1PR2, SAAL1, SACM1L, SAMD13, SAMM50, SANBR, SAXO2, SCAMP5, SCAPER, SCG5, SCGN, SCML4, SCN9A, SCO1, SCO2, SCRN2, SCRN3, SDCBP, SDCBP2, SDCCAG8, SDHAF1, SDHAF4, SDR39U1, SEC14L2, SEC14L3, SEC16A, SEC16B, SELE, SELENOO, SENP7, SERAC1, SERGEF, SERHL2, SERPINA11, SERPINA12, SERPINF1, SETD9, SETDB2, SF3B2, SF3B3, SF3B5, SFMBT2, SFT2D2, SFXN2, SFXN4, SGCA, SH2D6, SH3BGR, SHARPIN, SHMT1, SHROOM3, SIGLEC12, SIGLEC14, SIGLEC16, SIRAL2, SIRPB1, SIRT2, SIVA1, SKAP1, SKP2, SLC12A2, SLC12A8, SLC14A1, SLC15A4, SLC16A14, SLC16A7, SLC16A9, SLC17A4, SLC22A1, SLC22A10, SLC22A17, SLC22A3, SLC22A31, SLC25A1, SLC25A19, SLC25A26, SLC25A27, SLC25A41, SLC26A6, SLC29A3, SLC29A4, SLC2A11, SLC2A4, SLC2A8, SLC2A9, SLC35A5, SLC35B3, SLC35B4, SLC35C1, SLC35E2B, SLC35F5, SLC36A1, SLC37A1, SLC38A10, SLC38A7, SLC39A8, SLC3A1, SLC44A1, SLC44A3, SLC44A5, SLC47A1, SLC4A7, SLC50A1, SLC5A9, SLC60A2, SLC68A1, SLC6A19, SLC71A2, SLC7A10, SLC7A9, SLC9A8, SLC9D1, SLFN12, SLFN5, SMARCB1, SMC6, SMCO3, SMG5, SMG6, SMIM13, SMIM19, SMIM20, SMIM24, SMIM30, SMIM8, SMLR1, SMPD2, SMU1, SMUG1, SMYD2, SNAP47, SNAPC5, SNRNP25, SNRNP48, SNTB1, SNTB2, SNX11, SNX16, SNX19, SNX29, SNX4, SORCS2, SORT1, SOX6, SOX7, SPAG1, SPAG7, SPART, SPATA13, SPATA20, SPATA33, SPATA6, SPATC1L, SPCS2, SPG21, SPICE1, SPINDOC, SPINK5, SPIRE1, SPN, SPOCK3, SPON1, SPOUT1, SPP1, SPPL2A, SPRN, SPRYD4, SPSB2, SPTBN5, SPTLC3, SPTSSA, SPTY2D1, SRA1, SRD5A1, SRD5A3, SRGAP2C, SRP14, SRP19, SRR, SSBP4, ST13, ST14, ST3GAL1, ST3GAL4, ST3GAL5, ST3GAL6, ST7L, STAC, STAMBPL1, STAT2, STIM1, STK38, STMP1, STOX1, STOX2, STRC, STRN, STRN3, STX17, STX2, STXBP4, STXBP6, STYXL1, SUCLA2, SUCLG2, SUCNR1, SULT1A2, SULT1A4, SULT1C2, SULT2A1, SUMF1, SUMF2, SUPT3H, SURF1, SUSD1, SUSD2, SUSD4, SVBP, SYCE1L, SYCE3, SYNM, SYPL2, TAB2, TADA1, TAF11, TAF13, TAF1B, TAMM41, TAP2, TAPBPL, TARBP2, TAS2R4, TBC1D1, TBC1D2, TBC1D9B, TBCK, TBKBP1, TBX10, TC2N, TCP10L, TCP11, TCTN2, TDRD15, TDRKH, TELO2, TEN1, TENM2, TEX261, TFB1M, TFB2M, TFG, TFPT, TFR2, TGDS, TGFA, TGFB1, TGFBI, TGOLN2, THAP3, THEM4, THNSL2, THOP1, THUMPD3, TIGD1, TIMM10, TIMM10B, TIMM13, TLN2, TLR1, TM6SF1, TM7SF3, TM9SF2, TMBIM4, TMC4, TMED4, TMED6, TMED8, TMEM116, TMEM129, TMEM139, TMEM147, TMEM163, TMEM17, TMEM176A, TMEM176B, TMEM177, TMEM220, TMEM230, TMEM233, TMEM260, TMEM37, TMEM43, TMEM50B, TMEM52, TMEM60, TMEM64, TMEM80, TMEM9, TMPRSS9, TMTC1, TMTC2, TMTC4, TMX1, TNC, TNFRSF10A, TNFRSF14, TNN, TNNI1, TNS3, TOGARAM2, TOR1A, TOR3A, TPCN2, TPGS2, TPI1, TPK1, TPM1, TPM2, TRABD, TRABD2A, TRAPPC3, TRAPPC9, TREH, TREML4, TREX1, TRIAP1, TRIM10, TRIM2, TRIM29, TRIM31, TRIM37, TRIM4, TRIM5, TRIM66, TRIM69, TRIM9, TRIP10, TRIP11, TRIP4, TRIT1, TRMT61B, TRMT9B, TRPC4AP, TRPV3, TSFM, TSG101, TSGA10, TSKU, TSNAXIP1, TSPAN10, TSPAN33, TSPAN8, TSPAN9, TSPOAP1, TSTD1, TTC12, TTC19, TTC3, TTC32, TTC38, TTC39B, TTC4, TTC7A, TTC9, TTLL11, TTLL7, TUBB6, TUBGCP3, TUBGCP4, TULP2, TUSC1, TUSC3, TVP23B, TVP23C, TWF1, TWSG1, TXNDC5, TXNL4A, TXNRD2, TYW1, TYW1B, U2AF1L4, UBA7, UBAC2, UBD, UBE2K, UBE2Q2, UBLCP1, UBQLNL, UBR3, UBTD2, UBXN2A, UGGT2, UGT2A1, UGT2A2, UGT2B17, UGT3A2, ULK2, ULK3, ULK4, UNC119, UNC50, UNC5B, UPF3A, UPK3B, UPP2, UQCC1, UQCC6, URB2, URM1, UROS, USP12, USP28, USP39, USP43, USP8, UTP6, UVSSA, VAC14, VAMP1, VANGL1, VARS2, VDAC1, VKORC1, VLDLR, VMO1, VPS11, VPS53, VPS8, VSIG10L, VSNL1, VWA8, VWDE, VXN, WARS1, WARS2, WASF1, WASF3, WASHC3, WDR18, WDR3, WDR36, WDR45B, WDR6, WDR73, WDR90, WDSUB1, WFDC3, WFIKKN1, WHAMM, WWOX, XKR9, XPNPEP3, XRCC5, XRCC6, XRRA1, XYLB, YBEY, YBX2, YEATS4, YPEL1, YWHAE, ZC3H3, ZC3HAV1L, ZCCHC24, ZDHHC11, ZDHHC7, ZFAND2A, ZFP30, ZFP57, ZFP69, ZFYVE19, ZFYVE21, ZFYVE28, ZMYND12, ZNF100, ZNF107, ZNF117, ZNF124, ZNF132, ZNF155, ZNF175, ZNF180, ZNF181, ZNF197, ZNF211, ZNF215, ZNF22, ZNF232, ZNF254, ZNF266, ZNF268, ZNF283, ZNF285, ZNF302, ZNF304, ZNF320, ZNF329, ZNF333, ZNF334, ZNF33B, ZNF37A, ZNF391, ZNF429, ZNF432, ZNF436, ZNF493, ZNF502, ZNF506, ZNF528, ZNF550, ZNF555, ZNF559, ZNF561, ZNF575, ZNF580, ZNF584, ZNF586, ZNF589, ZNF592, ZNF606, ZNF675, ZNF682, ZNF704, ZNF708, ZNF71, ZNF718, ZNF721, ZNF736, ZNF74, ZNF749, ZNF773, ZNF774, ZNF778, ZNF780A, ZNF786, ZNF79, ZNF792, ZNF816, ZNF83, ZNF837, ZNF845, ZNF846, ZNF880, ZNG1A, ZP3, ZRANB3, ZSCAN21, ZSCAN29, ZSWIM7
Column: mmc2.xlsx-Table_S4A-Unnamed_1; mmc2.xlsx-Table_S4B-Unnamed_1
Caption: ENCODE Analysis Working Group downloaded in October 2016 were retained for the downstream analyses (**Table S1**)  Data S1. Tables S1–S12

Genes (81): ABHD12, AP1M1, BKGD, BRCA1, C6orf141, CCDC25, CCDC38, CCDC88C, CELSR2, COL26A1, CPB2, CSE1L, CYP4F12, DDX11, DEPTOR, DFFB, DOP1B, EFCAB13, EFHD1, EPHA2, ERAP1, ERO1B, ESCO2, EZR, FADS3, FAHD1, FAM131C, FANCA, GALNT15, GAS2, GASK1A, GOT2, GPR88, GSTZ1, HDHD3, IGHMBP2, KPNB1, KRABD1, LAPTM4B, LCLAT1, LITAF, LRRC61, LSG1, MCF2L, METTL27, MRPL21, NXN, OTUD1, PAQR6, PKDCC, PLPP1, POLI, POMGNT2, PPM1M, PROCR, PSRC1, RAB3C, RANBP2, RARRES2, RHCE, SENP7, SERHL2, SLC12A8, SLC44A3, SMG5, SNX11, SORT1, SPATC1L, SPG21, SPIRE1, SRR, STIM1, TAPBPL, THNSL2, TMEM52, TREH, TRIP10, TSPAN33, ZFAND2A, ZNF283, ZNF493
Column: mmc2.xlsx-Table_S8-Unnamed_1
Caption: ENCODE Analysis Working Group downloaded in October 2016 were retained for the downstream analyses (**Table S1**)  Data S1. Tables S1–S12

Genes (66): ADAM15, ANXA13, AP3S2, ARPIN-AP3S2, ASAP3, CELSR2, CSNK1G3, DR1, DUSP3, EFCAB13, ERAP2, FADS1, FADS3, GALK1, GPIHBP1, IL27, IRF5, IRF8, JAZF1, KAT8, KPNB1, LILRA3, LIPA, LIPC, LNPEP, LTK, MED19, NDFIP1, NMT1, NRBF2, NYNRIN, PABPC4, PAQR9, PLTP, PRSS53, PSMA5, PSRC1, PXK, RALGPS2, RHCE, RHD, RHOF, RPAP1, SCRN2, SLC22A3, SLC39A8, SLC4A7, SNTB1, SORT1, SPTLC3, SPTY2D1, ST3GAL4, TGFB1, TGOLN2, TMED4, TMTC1, TNFRSF14, TPM1, TSNAXIP1, TSPAN8, TTC39B, UBAC2, ULK3, VKORC1, VLDLR, ZC3H3
Column: mmc2.xlsx-Table_S10A-Unnamed_3
Caption: ENCODE Analysis Working Group downloaded in October 2016 were retained for the downstream analyses (**Table S1**)  Data S1. Tables S1–S12

Genes (47): ADAM15, ANXA13, ASAP3, CSNK1G3, DR1, DUSP3, EFCAB13, GALK1, GPIHBP1, IL27, IRF5, IRF8, JAZF1, KPNB1, LILRA3, LIPA, LIPC, MED19, NDFIP1, NMT1, NRBF2, NYNRIN, PABPC4, PLTP, PXK, RALGPS2, RHOF, SCRN2, SLC22A3, SLC39A8, SLC4A7, SNTB1, SPTLC3, SPTY2D1, ST3GAL4, TGFB1, TGOLN2, TMED4, TMTC1, TNFRSF14, TPM1, TSNAXIP1, TSPAN8, TTC39B, UBAC2, ULK3, VLDLR
Column: mmc2.xlsx-Table_S11-Unnamed_1
Caption: ENCODE Analysis Working Group downloaded in October 2016 were retained for the downstream analyses (**Table S1**)  Data S1. Tables S1–S12

Paper: PMC6612522
